Source: Rummagene, which extracts columns of genes from supplementary tables. Genes are given as human symbols even where the study used another organism, and not in the table's order.

Genes (26): BLVRB, CDC37, CHCHD6, DNM2, FKBPL, FMO5, FN1, FXYD5, GLUL, HDAC4, HOXC4, JUP, MYBPH, PDGFRB, PFN1, PPIL1, PRDX4, PSMB1, PSMG1, SETDB1, SLC16A14, SLC17A7, SMYD3, SYK, TGM2, VSIR
Column: fphar-15-1411273.nxml-TABLE_1-Gene

Paper: PMC11263039
